Paper: PMC12092762
Gene lists read by software from the paper's tables and supplementary files (Rummagene). Names were converted to human gene symbols, whatever the organism studied; row order is not kept.

Column: 41598_2025_1150_MOESM3_ESM.docx-0-SYMBOL
Genes (53): GLB1, UGT8, PSAP, GALC, ENPP7, NEU2, SGMS1, SPHK2, KDSR, GLA, CERS6, B4GALNT1, B4GALT6, ACER3, SGPP1, PLPP1, B4GALT5, GBA1, CERS1, CERS4, SMPD4, HEXA, CERS3, SGMS2, NEU3, ACER2, CERS2, SPTLC2, DEGS1, SMPD1, HEXB, NEU4, DEGS2, SPTLC3, CERS5, ARSA, SMPD2, CERK, GBA2, ACER1, ASAH1, NEU1, SGPP2, PSAPL1, SMPD3, GAL3ST1, ASAH2, SPHK1, PLPP3, SGPL1, SPTLC1, PLPP2, UGCG
